Paper: PMC11763014
Source: Rummagene, which extracts columns of genes from supplementary tables. Genes are given as human symbols even where the study used another organism, and not in the table's order.

Column: 41598_2025_86644_MOESM9_ESM.pdf-0-Antigens
Genes (6): GAPDH, PLCG2, VIM, TMEM38A, BAX, BCL2

Column: 41598_2025_86644_MOESM11_ESM.xlsx-INTERACTIONS-DIFF_down_VIM_neg_CDH1_pos
Genes (324): GPAT3, CLYBL, ISCU, FBXL2, NNT, ZNF81, PPARGC1A, ATRNL1, STRBP, ATP6V1D, MARVELD2, GRIP1, PAH, NME6, SLC25A38, DUSP8, TTLL9, PPP2R5A, GOT2, NUDT7, C15orf61, ATP5F1A, ZBTB8B, APEH, HDAC11, PCDHB1, NOS1AP, PHYH, VDR, AKR1C1, ALDH1L1, SLC25A4, ATP5PD, GK5, TMEM171, SVIP, THSD7A, GDE1, HSPH1, UNC5D, LZTS3, PDHB, SUSD1, HACL1, SC5D, DECR1, MTURN, GLTP, HINT2, CYCS, AP1M2, MPC1, DMAC2L, ATP6AP2, MLANA, DNAJC28, ZNF880, CCDC169-SOHLH2, ACACB, UGT8, BCKDHB, PDE3B, ACTR3C, IDH3A, C2orf15, SMIM24, MTHFD2L, ERVFRD-1, AMBP, SLC25A15, NUDT16L1, SMPD1, BAG1, HYAL1, SCOC, PTPN3, FOXN1, PEX7, SNCA, TMEM129, RAB6C, WDR72, GULP1, S100A14, HEATR5A, MAGI3, BLCAP, SDHD, AUH, MKKS, AAGAB, MINDY1, GOT1, CDH16, TSPAN33, NPM2, ACOT1, ADAMTS19, BTC, GOLM1, THRB, PGCKA1, PDP2, CYP2B6, ILDR1, ENTPD8, UQCRFS1, FBXW12, RAP1GAP, MAPDA, SLC25A10, CD9, CAB39L, SMDT1, EXPH5, UQCRC2, SDR42E1, PPP1R1C, ABHD17C, SLC25A33, CYC1, PLEKHB2, GCSH, ARMH4, TBC1D14, ESRRA, NDUFA9, PCYT2, SUSD3, SLC51B, TIMM10B, RAB11FIP4, NDUFB5, MRPS35, MRPL15, PLCXD2, GKAP1, CSNK1A1L, ACOT2, MIPEP, PRDX2, RNF43, ZNF493, OXSM, SH2D4A, SOWAHA, CACFD1, CMC2, RRAGD, EFHD1, CIPC, CYB561D2, CMTM4, RPS6KA6, ACSL1, LARS2, FABP3, AQP7, NDUFC2, SLC25A47, CYP1A1, LYPLAL1, PRLR, TMX2, ENAM, IDH2, PTPRJ, ESRP2, EPB41L5, PPA2, ACOT11, SUMF1, CAPN13, ADHFE1, RGN, SLC25A5, GAL3ST3, IRF6, GLRB, LPIN1, NDRG2, DHCR7, NDUFA5, HMGB3, TRIM2, PCCB, GDF15, EPCAM, SLC5A7, RASSF10, EVI5L, CASR, STUM, OXCT1, ABTB2, AIFM1, PDP1, SPATA46, TTC36, CLPB, SURF1, ACP3, ISCA2, ST6GALNAC2, MARVELD3, CEP85, ACAD8, CYP3A7, FDX1, CYSTM1, SIRT5, TTC39B, TOX3, COL4A4, PRSS8, SLC25A3, MRPL48, FSTL4, SLC26A4, TMEM33, HACD3, FH, CCDC54, TST, ABHD10, CA2, ZNF91, GRHL1, OCLN, ATP5PO, PLEKHH1, NAXE, VWA7, COX14, ZNF483, SUCLG1, KLF15, PRKAB1, UQCRH, RGS9BP, CLEC16A, DMAC1, CDIP1, COQ2, B4GALT6, PPIF, ZNF582, TBC1D24, LDHB, ZPBP, ZNF552, TMEM72, DGLUCY, DDX28, KIF13B, GPT2, ZBTB3, ETFDH, STPG2, ZC2HC1C, KLHDC9, UQCRB, HAGH, TTPA, PDHA1, CBR1, GATB, MAPKAPK3, GCDH, GCNT4, ARL6, STX18, CDS1, CYP3A4, MOB1B, SDHAF4, ATP6V1A, GRAMD1C, IYD, ZNF750, ADAP1, FAAH2, AHCYL2, ATP6V1E1, SELENBP1, TOMM20L, CHCHD7, PLGRKT, BICDL1, DNAJA4, HMGCS2, ZNF385B, NR3C2, SACM1L, COMMD8, CGN, GFM2, MSI2, C18orf32, ACAT1, GLRX5, ROGDI, PCBD1, RTN4IP1, MDH1, PPFIBP2, ESRRG, SPX, DCUN1D2, PCCA, SLC38A4, LARGE2, AMFR, RDH11, BPGM, ZNF57, ZNF684, PTGER3, GABARAPL1, ACSS1, FRMPD1, TMEM8B, SDC4, AMT

Column: 41598_2025_86644_MOESM11_ESM.xlsx-INTERACTIONS-DIFF_down_CDH2_neg_CDH1_pos
Genes (106): TAC1, VTCN1, CNGA1, GPM6B, GRIA2, HOXB5, LANCL3, CFAP73, DLX3, CLDN16, ZIM2, SERPINA4, SACK1E, EPS8L1, GJA8, ANKRD34B, PTCHD1, SUSD4, ERVMER34-1, DMKN, KCNJ1, PIP5KL1, RXFP4, VWA2, TMEM207, ADGRL1, TLE2, TENT5B, KLK5, TYRP1, PRPF40B, PITPNM3, BDKRB2, SEMA3B, FNDC11, SOX15, FLNB, AGR2, EML2, TMPRSS13, SFTA2, DUOX2, GJB3, HSPA2, ABCA4, ZNF503, LETM2, RNF39, KLK6, GABRA2, SCN2B, GRHL3, CST6, TACSTD2, PRRT3, AGR3, NTNG1, HOXB3, GPRC5A, TMCO4, KRT24, GALNT3, IL17RE, STAC, OLFM4, ANXA3, ZBTB47, TOP6BL, RNF123, TFAP2A, TFAP2B, GDPD2, L1CAM, NECTIN4, ECEL1, STX19, GABRP, LHX1, XK, CDH3, PRR36, ARL14, PDE1A, ACKR2, RNF150, MRAP2, SYT16, RBM11, GATA3, SLC12A3, WFDC2, FGFBP1, SCN7A, MUC1, GASK1A, SLC16A5, MUC15, ZFHX2, BCL2L15, MMP24OS, C10orf95, MST1R, RASGRF1, MATN3, RS1, PLCD1

Column: 41598_2025_86644_MOESM11_ESM.xlsx-INTERACTIONS-DIFF_down_VIM_neg_CDH2_neg_CDH1_pos
Genes (498): RDH8, ADGRF3, KCNJ11, MAPK4, GAS2, DIRAS1, ATP6V0D2, VWA5B1, UNC119, GPD1L, ESRP1, ABHD3, PSKH2, LRRN2, C1orf53, SCNN1A, CAPZA3, HOMER2, NIPAL1, FAM221A, FREM1, LRIT3, ASAP3, B4GALNT3, FHDC1, ITLN2, DNAI3, NDUFB2, RAB40B, GJD2, ZNF676, MRPL34, GPC3, NTN1, CHD5, PSCA, HCAR1, RGS8, RBBP8NL, DPP10, CFTR, ODAM, GSTO2, TEX264, CNTNAP2, TMEM178A, KDF1, SMIM10L2B, DLGAP1, SYT10, FXYD4, NIPSNAP2, IGSF22, NDUFAF5, CNTN3, CNKSR1, DMRT2, ALDH1A2, TMEM61, CCDC196, KATNAL2, DHRS11, ATP2C2, SLC4A1, HSD11B2, CKB, CHL1, MAG, PAK6, ATP5MC1, ESRRB, PLEKHD1, PSG9, ERP27, CBLC, MUC20, FXYD2, ATP6V0C, SLC38A3, RNF223, MEIOC, MUC6, RNF212B, OVCH2, KCNJ13, COX8A, BAIAP2L1, PSG4, PTGES2, ZNF536, HIGD1A, SIAH3, CLDN8, PWWP2B, ZNF165, FBN3, LY6L, RIPPLY3, NDUFAF4, SHISA2, IL20, PLEKHJ1, CEACAM7, CLUL1, KRT23, NSUN7, PRR15L, MCOLN3, CDC50B, FAXC, PRR15, FGF9, TMPRSS2, GMPR, ANKRD9, AKAP19, BDH1, CDH20, MACROD1, CYP1A2, EDARADD, TUFM, TBC1D1, FAHD2A, ADH1C, PLCG2, ADRB1, C11orf16, BIK, CLCN1, TMEM52B, PINLYP, FOLR3, WNK3, SALL3, PPP1R1B, LRRTM1, ST3GAL4, SRGAP3, GRIP2, RIMBP2, CRIPTO, PNMT, FAM169A, C9orf152, CGA, RBBP8, IGSF9, SLC26A7, LONRF2, SLC24A2, SPTBN2, FAM3B, TMC4, DEFB132, SRARP, PAPPA2, RHBG, MT-ND1, KLK1, ZNF99, SMIM18, FBXO2, NDUFA6, CKMT1A, ERLN, ASB15, CALCB, PLCD4, ATP6V0A4, MAL, SLC39A13, MYH14, SH3GLB2, FRMD7, SCN2A, ZNF726, SLC33A2, KLHL3, PARD6A, NUPR2, BPIFA2, ABCA13, C6orf136, SLC9A2, SMIM5, KCTD1, SLC16A7, IQCF6, NEDD4L, MUCL1, KRT7, RALGPS1, ESYT3, EPN3, SH3GL2, ATP6V1B1, SLC9A4, LSAMP, THAP4, TMPRSS4, KCNG3, ZDHHC23, CKMT1B, TPD52L1, PRRG2, TXNRD2, PRKCD, TUSC2, COX7A2, ARL4D, FAM222A, ATP13A5, CLCNKB, COL4A3, TMPRSS12, HEPACAM2, MISP3, DHRS7, SDSL, SCEL, KLC3, DUSP15, ATP6V1G3, B4GALNT2, FOXRED1, TFCP2L1, RAB3A, PIP5K1B, ATG4D, SGK2, ADTRP, RANBP3L, POU2AF2, PPP1R36, KCNQ1, SCGB2A1, SLC14A2, ATP6V1C2, STK33, ZDHHC3, SLC19A2, LYNX1, HPRT1, TESMIN, FAM81A, F7, TM7SF2, TNNC1, SDHA, ZIC3, ROPN1B, ZNF98, COQ9, RIMS4, PRMT8, PRSS22, GLS2, CADM4, PACRG, COQ3, SACK1B, AQP5, PLLP, PLA2G4F, ISM2, TMEM117, ST8SIA5, CEL, MT-ND4L, EPHA1, CCDC13, LCN12, HS6ST3, LRRC2, CACNB4, NHLRC4, GAS6, BMP7, S100A2, OGDHL, SERPINA5, ARHGEF38, OXGR1, C3orf18, PFKFB2, TSPAN10, BSN, NINL, PROM2, LLGL2, UNC13C, MT-CO1, RBP2, PLAG1, PDZRN4, NDUFV1, BMPR1B, HOXB8, RIC3, DPP6, B3GNT8, IGFALS, SMIM22, PHF7, EDDM3A, PAK5, THSD4, MAN1C1, MPPED2, PXK, ZNF556, SAMD12, EGF, UQCRC1, SACK1G, MROH8, UBE2QL1, SYNE4, POU2F3, FER1L6, CLCNKA, ALAS1, PIGQ, OXNAD1, MAB21L3, MRPS25, COL26A1, ANO5, LCN2, GRIK5, SETMAR, GRB14, PPM1E, HOXB1, BSPRY, SLC6A2, HTR3B, SVOPL, OVOL2, WSCD2, ATP5F1B, EEIG1, MYO3B, STARD10, FOXA3, PPM1J, CST5, TMEM35A, PROZ, S100A5, C3orf52, COA3, CCDC33, NRL, SCIN, KCNIP1, NXPH2, LAMB4, VGLL1, UMODL1, INPP5J, STAP1, MKRN2OS, ATP6V1H, SLC16A11, CASZ1, COCH, ST14, SLC22A15, COXFA4, C1orf116, CMC1, KIT, COX5A, APOO, CDC20B, ACVR1C, ATP6V0E2, HOXB6, SPMIP6, PCP4, SYT17, FUT2, HRG, MAP3K9, HAP1, BSND, TMEM40, KBTBD12, STK32A, ATP10B, LYPD6B, GARIN5A, C1orf226, PRDM16, KNG1, GRHL2, SLC52A3, MFSD6L, SIM1, ASCL4, ZP2, PRR5-ARHGAP8, CALCA, FA2H, SLC4A9, ALS2CL, FYB2, ICA1, ANGPTL1, RHCG, MAFA, ADCY1, SLC6A4, SHROOM3, COX7B, EHF, ERBB4, DCPS, PRKAG2, ARHGAP8, MT-ATP8, DUOXA2, CHRM1, TMEM213, PLA2G3, BLNK, GPHN, MYO16, PFN2, PGR, NDUFB9, LRRC52, DNASE1, PPM1H, C5orf47, CRH, SLC2A12, PIK3C2G, C16orf89, INSYN1, ZNF728, GCOM1, HOXB9, RPP25L, ADGRF1, GGT6, LDHD, KCTD8, PCSK9, SAXO2, TPPP2, RAB25, TNS4, COQ10A, MPP7, POU3F4, ST3GAL6, DLG2, SHOC1, SLC29A2, PLIN5, TMEM116, LRRC43, AQP6, ASB5, TFAP2C, NR0B2, SLC6A16, SACK1F, TRPV6, LIPH, KCNA4, OVOL1, MYZAP, GCGR, TJP3, CWH43, MCCD1, PLEKHB1, TUBB2B, MAP3K15, CA10, ZNF729, DOK7, EXOSC7, TMEM38A, ABCC5, EPB41L4B, TMEM53, FAM184B, ENDOG, CER1, NALF2, CACNA2D2, ASPNAT, DEFB1

Column: 41598_2025_86644_MOESM12_ESM.xlsx-Table_S3_uniCox_OS-id
Genes (101): RAB40B, ZDHHC23, MUC20, PLLP, GLS2, ALAS1, PTGES2, C3orf18, SPMIP6, CCDC196, ANGPTL1, OVOL1, RPP25L, ATP6V0C, KCNQ1, PDZRN4, ZDHHC3, ATP5F1B, DHRS7, MPP7, SH3GL2, RALGPS1, COA3, GCOM1, HSD11B2, STARD10, GPHN, LLGL2, NDUFV1, ADCY1, OGDHL, MAL, TM7SF2, MPPED2, PRRG2, TMEM38A, SHROOM3, SACK1F, SAMD12, MRPL34, ZNF165, KDF1, GGT6, RNF212B, PLCG2, PRR15L, C3orf52, SCNN1A, TMEM116, PRR15, SLC16A11, CWH43, MYH14, TEX264, NIPSNAP2, HIGD1A, NHLRC4, ZNF98, C1orf226, AKAP19, TBC1D1, LDHD, GPD1L, FREM1, HS6ST3, ARHGAP8, ST3GAL6, NSUN7, IQCF6, NIPAL1, UBE2QL1, SMIM10L2B, ICA1, UQCRC1, CNTNAP2, NDUFB2, BSPRY, RANBP3L, PRKAG2, MROH8, CHL1, PIP5K1B, MCOLN3, KIT, CKB, MACROD1, NEDD4L, PXK, TMEM213, RAB3A, PGR, COL4A3, DLG2, BLNK, TMEM52B, FXYD2, ZNF728, PRDM16, PNMT, ARHGEF38, GAS6

Column: 41598_2025_86644_MOESM12_ESM.xlsx-Table_S3_uniCox_PFS-id
Genes (73): CCDC196, TMEM116, PRDM16, GCOM1, OGDHL, PRKAG2, NEDD4L, C3orf18, GPD1L, TBC1D1, FXYD2, STARD10, KDF1, ANGPTL1, MROH8, ZDHHC3, AKAP19, ZNF98, DLG2, DHRS7, RALGPS1, NDUFV1, OVOL1, SACK1F, LLGL2, ALAS1, MAL, SLC16A11, GPHN, BSPRY, CWH43, MPP7, ARHGEF38, MUC20, TM7SF2, RAB40B, PIP5K1B, PLCG2, SAMD12, UBE2QL1, HSD11B2, MPPED2, KIT, NIPAL1, RAB3A, ADCY1, TMEM38A, RNF212B, CNTNAP2, FREM1, BLNK, HIGD1A, SMIM10L2B, ICA1, PRR15L, SHROOM3, TMEM213, RPP25L, LDHD, SH3GL2, COL4A3, ZNF165, PTGES2, ZDHHC23, PXK, UQCRC1, PRRG2, PLLP, MCOLN3, GLS2, ARHGAP8, ATP5F1B, NSUN7

Column: 41598_2025_86644_MOESM13_ESM.xlsx-M_stage_related-ID
Genes (996): PRH2, IFI44, ARSI, SYT14, OVOL2, PRKCG, GAL3ST3, NCMAP, C20orf203, C4BPA, TVP23C, ESRRB, TFAP2D, SYCP2L, TK1, MATN4, CHIA, CCDC62, MUTYH, KLHL17, CLMP, RAB3B, MFSD6L, TMEFF2, RAD52, ZC3H11D, SYT8, STPG3, PPP2R2C, AMH, APOA1, COL2A1, TONSL, TJP3, CFHR1, HMGA2, KLK6, FGF8, LCN12, DUSP9, AKR1B15, PDIA2, GARIN2, ACSBG1, COL11A2, PTPRH, NPW, KRT7, KIF23, ERFE, ATP2C2, SMC1B, TUBA3D, CDH12, KIF5A, CRIP1, ADA, CASKIN1, LCAT, PRPF3, DDX4, IQCN, REEP2, ASIC4, AURKB, CDCA8, CEP55, CPSF7, CSMD3, PRR22, KLK10, RECQL5, XKR7, SERPINB5, AMER2, DNASE1L2, PDZD7, EN2, GSG1, KLK15, COX8C, SLC14A2, GPC2, TNNI2, MIA, ALX1, CDH3, ADGRG4, MUC15, CCNA1, AHSG, NYAP1, ENTREP1, NSG2, SCX, XPNPEP2, ANXA8, CYP2D7, TTPA, LPA, L1CAM, POU3F4, IGFLR1, OR10AD1, CLNK, TUBA3E, KREMEN2, SPTBN5, FAM3B, HOMER2, TRIML2, TSPEAR, SCNN1B, CXCL2, HPD, PNPLA7, TMPRSS13, ODAD3, TERT, TAC3, ZP2, GRIN3B, HIGD1C, ANKK1, LMBR1L, TCEAL5, SLC9A5, A3GALT2, TEX19, C2orf66, NPTX1, TMEM145, NUP85, DLL3, CALML3, FAM151A, BIRC5, CNKSR2, CCNF, TCP10L, SPOCK3, AP1G2, TFAP2C, C21orf58, NRG4, KCNH4, FRMPD4, H2BC18, AIM2, B4GALNT3, INSL3, PNLIP, HSPB3, FANCA, TBATA, ADGRG2, AGR3, KCNS1, VMP1, BPIFB1, PLEKHS1, KLHDC7B, CTRC, SERPINA3, GRM6, HASPIN, CENPA, VSTM1, GOLGA6L7, VTN, SLITRK1, C4orf54, CCL17, E2F7, FAM193B, ACOD1, CDC6, IRF9, SPTBN2, HES7, REC8, REM2, TEDC2, TP73, TACSTD2, PLA2G6, SLC52A1, CYP2E1, MMP17, TCN1, ST8SIA5, TMPRSS4, SLC10A1, EPHA5, HSD11B1, SKA1, CSF2, MS4A10, OR11H7, GPR173, SERPIND1, HOXC6, KLHL14, PLK5, ADH4, CAMK2A, IGSF11, UPK1A, CXorf65, SLC30A10, UCN2, GRHL2, STK31, SEC14L2, TOGARAM2, PKD1L2, KIF18B, ANKRD33, NEB, IGSF23, KCNAB3, CDC20, HAUS8, ACTL6B, SOAT2, REELD1, SFTPA1, KRT15, GRIK5, ZNF839, OTX1, MPPED1, PRRT2, TDRD1, SIM2, COL4A6, POPDC3, AURKC, MUC16, HTR3A, CEACAM19, LCN2, ZYG11A, SNTG2, CYP4F22, SLC4A9, BLM, MUC19, CCDC116, TSGA10IP, CDC45, ST8SIA3, PROX1, GTF2H4, SULT2A1, CENATAC, TRARG1, VSIG2, VWA3A, SHOC1, ATP6V0D2, CLK2, PROM2, NPFFR2, SLC2A12, CPNE7, SERPINA4, COCH, KIF4A, PAPLN, CYP7A1, CCER2, RNF17, VCPKMT, DCST1, ADAM2, UBA7, C10orf90, RBFOX1, DHX58, VWA2, S100A2, WDR62, HSD17B3, KRT6A, ASPNAT, NAT16, HIF3A, ORM1, HAND1, MSLN, RGSL1, DHRS2, DNAH17, MT2A, LGALS14, GPR22, CRYBB2, MOK, UPK3A, PLTP, GALNT8, CALB2, ATP6V1B1, DNA2, MOGAT2, CXCL17, B4GALNT1, LGALS4, MCIDAS, ERCC3, RIPPLY1, UMODL1, FGFBP1, DCST2, SPACDR, CD19, TRPV3, ADAD2, IDO2, CEACAM5, RET, FGF23, IL2RA, PSG5, SLC22A31, PCDHGA3, TNNI3, AGBL2, GCNA, ZIC2, UCN, INSYN1, ZNF541, ZNF534, GUCA1B, TFAP2E, ZNF311, NTN5, RHCE, SYT17, DPYSL5, SNCB, RUMY2, VWA3B, TAGLN3, PRELID3A, GFPT2, GFRA3, MAST1, FDCSP, ATG16L2, BEX1, SOX1, OTP, SLC22A10, MAGEC2, COXFA4L3, ODAD1, KRT79, AGER, EPHA8, SHFL, SPRN, MEIOB, PI3, UBE2C, ROS1, NFKBIZ, DSG3, ELANE, RGS2, TNS4, PGLYRP2, MS4A3, CCNB2, CDC20B, INHA, SYCE2, ATP2A1, DLGAP5, ZNF783, HROB, APOA2, NRSN1, LRG1, CSMD1, ONECUT3, KRT14, SSX1, ANKRD24, DRAXIN, MEF2B, EREG, TTR, UROC1, PIM2, ADAMTS8, H2BC8, GPR87, IL23A, EEF1A2, INSM1, HS6ST3, FRMD5, KRT5, PIK3C2G, ANXA10, SLC4A5, ST6GALNAC5, EBI3, KRTAP5-7, GDF5, KCNU1, CHODL, NUP210L, RRM2, BLACAT1, PLCG2, SYTL1, BMP5, ATP6V0A4, ARGLU1, CAPN11, RHEBL1, TENM3, HSF4, CES5A, APOA5, ERVFRD-1, PLK1, TUBB8, POU2AF1, MRAP2, FBXO43, SCGB2A1, HRG, TINCR, CNMD, CGB7, HOXB13, UMOD, RECQL4, SLC38A3, ALLC, SCN2A, MUC4, TMEM178A, KLC1, ADRB1, SPINK2, ARHGAP36, HAP1, MTTP, MELTF, EHF, F2, C4BPB, MLXIPL, ARHGDIG, LIPG, AMBP, DPPA3, MS4A8, ZPLD1, FIBCD1, LRCOL1, MSANTD2, IGLL1, TMEM63C, MATN1, LHX1, RAD9A, ENTHD1, MST1, MROH5, CASP14, KNG1, ERAS, LGI3, RAPGEFL1, SLC26A7, SLPI, GTSE1, APBB3, CCL21, KIF2C, EFCAB13, APOC3, CPPED1, FAM209A, CBS, OSBPL6, ACCSL, ABCA4, FXYD4, MICALL2, STX1A, MYBPC1, CRYBA1, C8G, CLDN34, GREB1, SIRAL2, C19orf18, RUFY4, ERVMER34-1, SP8, FOXA1, CERS1, ANKUB1, BMP7, KCNK12, SLN, ALB, CCNL2, NLRP7, CDKN3, SPACA6, MZB1, PTGER1, VWA5B1, CYP2W1, KRT6C, CCS, KLK11, RNF112, CDCA5, ANKRD23, SULT2B1, INSRR, FOXA3, SLC6A2, ARL4AP5, EME1, KLRG2, A2ML1, PLA2G4F, MUC17, FAM178B, ATP6V1C2, P2RX6, GSDMB, RDH16, ADM5, PLCXD1, DDX43, SERPINB13, TEPSIN, NTN1, MNX1, CDH19, NCCRP1, CORO6, BGLAP, KRTAP5-9, SACK1A, SAPCD1, KCNC1, CCDC63, ETV4, KAT2A, ZNF251, VGF, NPC1L1, SH2D6, IL6, SAMD11, ADAMTS13, DCD, TFF2, IGDCC3, ATAD3B, CHAT, DPEP1, CRLF2, AQP2, PRSS55, SDR9C7, HAL, TBX1, INPP5J, GAS2L2, GDPD3, PANX2, POLR2F, STIL, C2CD4B, PLAAT5, TERB1, CDC25B, ITIH1, CTNNA2, TICRR, DCDC2B, TRIM63, FOXN4, TTLL13, MROH2A, GPR83, SLC16A8, ZNF75A, ARHGAP33, SYNPO2L, LYLDT1, CHD5, TGM5, ANKFN1, CEL, TNFRSF25, IGLL5, UGT2B4, AIRE, MOV10, FOXI2, KRT17, REG3G, XAF1, ALOXE3, HCAR3, THRSP, SPMIP8, ADAM8, NLRP1, SERPINA5, OTOF, FBN3, CDC25C, MAT1A, OLFM4, LMX1B, CCKAR, KLK14, WNT7B, WFIKKN2, AP4B1, ERBB4, SLC1A7, TGM7, PLA2G2D, ACHE, GABRA3, COL7A1, DOCK3, MDGA2, CYP4F2, TAT, MPO, TFAP2B, DNMT3B, ASCL1, GARIN1B, GUCA1A, HSD17B13, ITPKA, SLC20A1, SAXO4, CPB2, C8B, SMIM5, PLAC8L1, SULT1E1, MYBL2, AKR1B10, GCKR, BCAS1, TRIM31, GABRA2, PIF1, TMPRSS11D, PON1, SBSN, TMEM35A, KCND1, DISP3, AGR2, PRDM14, CNPY1, KRT23, ALDH3B2, SERPINB3, ASB4, SIAH3, NLRP9, EPN3, CDK5RAP3, CLDND2, NPIPB6, GPR171, CTSV, SLC1A6, ASGR1, TLCD3B, PRAM1, SLC52A3, DQX1, LHX2, BRDT, VTCN1, SLC6A15, BTG4, TCIRG1, CCDC17, PAGE4, CSAD, AADAC, ARMH1, SPATA21, PIP, RUMY4, S100A7, LHX9, VSTM2L, GOLGA6L2, ANGPTL6, FGL1, GPS2, LHFPL4, TENM2, SLC5A11, DMRT2, TMEM86B, H2AC7, CLCNKA, ADH1C, DMBX1, ELSPBP1, TF, RAMP1, SACK1D, CYP1A2, TMEM221, GNB3, NAT2, SPOCD1, CABP5, MXD3, SERPINC1, TPH1, MYH7B, PSD2, OASL, POLE2, SEPTIN12, IGLON5, MATCAP1, HPX, MAGEA3, DRP2, SALL3, PKMYT1, TMEM213, SYCE1L, SHOX, KIFC1, LRRC71, LY6G6C, ONECUT2, C16orf96, OR4C6, DPF1, KLK3, COLGALT2, CATSPER1, HBE1, BDKRB1, KMT5C, SMOC1, ASIC3, SCEL, NOTUM, KRT6B, TRPV6, SPHK1, SCNN1D, BUB1B, GPHA2, SLC22A7, PAEP, RBFOX3, HJURP, PPIAP59, H2BC11, EME2, EPOR, SLC25A37, SERPINA7, RASSF1, GCM2, SLC22A8, TBC1D3E, PGC, CYP2B6, PLK4, FOXM1, ASB15, SYNGR3, ORM2, LINGO2, GRIA2, SPDEF, TBR1, DERL3, MMP12, SLC18A3, DRD2, TEDDM1, ERVV-2, ASMT, TROAP, FOXI1, KIF1A, PLG, CCDC91, IL11, DDX11, CHRM5, GLRA1, DIO1, CDHR4, SPACA1, TDRD5, SPMAP2, ISM2, DRC5, UBQLNL, ACTN3, SPRR2A, NECTIN4, CHST6, CIMIP2A, C8A, NPIPB13, SCN2B, MAJIN, RAPSN, CXCL3, MYO3B, TTC31, TRIM72, ADGRG3, CCNE1, FOXB1, CADM2, KIF22, TMC3, TAF1C, FKBP6, SAP25, TPCN1, HCAR2, SLC13A5, ARRDC5, ATP12A, CHCT1, MEI1, CEACAM4, PITX1, CACNB1, TNNT1, TEX29, EPOP, TMEM38A, SLAMF9, TMPRSS11E, GP2, CDK11A, KRTDAP, ATG9B, COL9A2, BNC1, STAC2, KIAA2012, CDCA3, CXCL13, GPC3, CDH15, PLXNA4, AMY2B, FBXW10B, ANKRD34B, MSC, PCDHGB4, PDE4C, KRTAP5-11, GDNF, CACNG6, MKRN3, SACK1E, IGFBP2, MT1E, MYPN, TRPV5, PSCA, ATP8B3, SYT3, CTLA4, RTL1, MOG, AVIL, VAT1L, MMP26, SLC12A5, KCTD19, AQP8, SYT5, POU5F2, CLDN15, PCP4, AMY2A, CIMAP1B, SLC25A29, KIRREL3, CDC50B, PLPP4, ATP2B3, KPNA7, TEDC1, PLXNB3, ADAM7, LUC7L, TFAP2A, KRTAP5-8, CYP27C1, SFN, RDM1, TAS2R19, H2BC26, HOXB3, BSND, OCM, HDAC10, KRT16, KCNG1, HTR3B, KIF15, CHRNA2, SCNN1G, NEBL, FGF14, MYBPHL, CRYGS, CHTF18, SPC24, SPSB4, GPR78, CNIH2, FADS6, NMRK2, XRCC3, GRM4, STIMATE-MUSTN1, SLC2A14, PON3, ESRP1, CABP4, PTCHD1, SEC14L3, LEAP2, PRSS22, SLC13A2, FOXL2NB, LEFTY1, TMEM236, RFPL4B, RNF207, NRK, SLC16A11, H2BC17, FSD2, LUZP2, TUBA3C, ZNF114, TNFRSF13C, ADAM20, ASCL4, COX6B2, H3C12, COL26A1, CAPN8, PKP3, SYT1, ABCB11, IGFN1, RDH8, CGA, SPATA1, PRSS57, KLHL3, APOH, CASP9, SLC17A9, CACNA1B, ZGLP1, ITIH2, SERPINB4

Column: 41598_2025_86644_MOESM13_ESM.xlsx-Interactions-M_stage
Genes (992): WFIKKN2, ASPNAT, ADAMTS13, PRSS55, SERPINA3, GRIK5, ANKK1, TNFRSF13C, VWA2, XRCC3, SIAH3, BTG4, DRAXIN, GOLGA6L7, SPINK2, KIF15, MYPN, TEX19, ERVFRD-1, GSDMB, SULT2A1, ASCL4, MAGEA3, ZNF534, SLC13A2, CYP2E1, SPHK1, SCNN1B, RAPSN, GDPD3, APBB3, PKP3, TMPRSS11E, PTGER1, TRIM63, SLN, KCNU1, CCDC17, CALB2, GPHA2, SYTL1, KCNAB3, HTR3B, GFRA3, CXCL2, ELSPBP1, FRMPD4, REEP2, TMPRSS4, CACNG6, ERFE, CALML3, CAPN8, PGLYRP2, C4BPB, ZNF541, CDC6, HDAC10, DUSP9, KRT6B, TICRR, PLXNA4, LCN12, ATP6V1B1, OTP, ASMT, PI3, CCL21, WDR62, HRG, CORO6, TGM5, HBE1, ACOD1, PCDHGA3, SHOX, PNLIP, HASPIN, DIO1, GTSE1, KLK11, CACNA1B, SLC4A9, VCPKMT, TLCD3B, ANGPTL6, IGSF23, ODAD3, MICALL2, ITIH1, MUC4, STIL, TFAP2C, KIF1A, RNF207, ENTREP1, PLAAT5, DQX1, GPC3, FRMD5, SLC20A1, SYCE2, POU5F2, MROH2A, DPF1, SHOC1, ALOXE3, UGT2B4, MNX1, TTR, SLC30A10, MUTYH, SCGB2A1, ADGRG4, ACHE, MATN4, MDGA2, H2BC8, SAPCD1, ATP6V1C2, PLG, KCNS1, P2RX6, DRD2, OASL, AURKC, COXFA4L3, SMC1B, VTCN1, OTOF, ANKUB1, KRT17, TTC31, TCIRG1, PAPLN, RNF112, GAS2L2, DCDC2B, IGFLR1, RHEBL1, TMPRSS13, MEI1, OVOL2, ANKRD23, KRT6A, TRPV5, ZNF311, ZNF839, AMY2B, ISM2, KPNA7, MMP17, DDX43, RASSF1, FOXB1, TFAP2D, FIBCD1, FOXL2NB, PITX1, LGALS4, NPFFR2, CDCA3, CABP4, GLRA1, CLK2, TMC3, MEF2B, APOA1, ONECUT2, GABRA2, TPCN1, ASIC3, TEX29, PANX2, SLC17A9, PRAM1, CRYBA1, HSF4, TEPSIN, HIF3A, B4GALNT3, E2F7, FANCA, SIRAL2, LUC7L, MRAP2, AP4B1, FAM193B, CXCL3, LRCOL1, HOMER2, PCDHGB4, LRG1, FAM178B, CFHR1, ANKFN1, PLEKHS1, RFPL4B, PLCXD1, PRSS22, LYLDT1, CDC25C, ERCC3, CDHR4, SCEL, PAGE4, CLMP, CXCL17, TK1, FADS6, MYBL2, BNC1, SPATA1, TMEM178A, TNS4, EBI3, CDC45, UPK1A, AGR3, SACK1D, MATCAP1, TACSTD2, SLPI, OCM, IGFN1, TROAP, INSYN1, MMP26, ZNF783, NEBL, HAUS8, SLC9A5, GRM4, MUC15, ENTHD1, CCS, CIMIP2A, KLRG2, SYT1, KRTAP5-11, ROS1, MYBPC1, IL2RA, PLAC8L1, CXorf65, CNIH2, PRRT2, MIA, UCN, TJP3, DHX58, PLK1, THRSP, AIM2, AMY2A, GARIN2, ODAD1, ARHGAP33, OSBPL6, MOG, CASP9, LIPG, GRIN3B, CSMD3, CNPY1, PSD2, CSF2, AGR2, HAND1, KCNG1, LHX2, KREMEN2, TBATA, MUC16, TMEM221, NLRP7, HSD11B1, SOX1, ORM2, TENM3, ADAM7, CHRM5, PLA2G4F, IL11, ERBB4, GALNT8, CCER2, SPMIP8, TMEM35A, HIGD1C, COCH, UBQLNL, TRIML2, HOXC6, ARGLU1, MZB1, KRT15, ADRB1, TDRD5, ACCSL, MROH5, ACSBG1, TNNI3, SPOCK3, GPR87, RDH16, RBFOX3, KIF2C, REM2, TONSL, KCNH4, ADM5, DNASE1L2, RECQL5, ST6GALNAC5, KLHL17, KLK3, KLHL3, GCM2, CDCA8, LHFPL4, CYP2D7, A3GALT2, FAM209A, TSGA10IP, SPATA21, ETV4, SLC14A2, CENATAC, PAEP, NMRK2, DMBX1, XAF1, EPN3, ERVMER34-1, AGBL2, GUCA1B, ANKRD33, BEX1, MAJIN, CATSPER1, HJURP, COL11A2, KIRREL3, MCIDAS, FOXA1, GSG1, PIF1, CDKN3, SHFL, MPPED1, POPDC3, REC8, FAM3B, MXD3, ZP2, HPX, AP1G2, RDH8, ZYG11A, RAD9A, SYT5, EPOP, ADGRG3, SERPINA7, CPPED1, IGLL5, H2BC26, CDK5RAP3, CRIP1, A2ML1, XPNPEP2, CCNE1, TVP23C, CYP4F22, DLL3, VWA3A, MS4A3, CYP27C1, PDZD7, DNMT3B, COX6B2, HAL, NPW, LCAT, FSD2, CPB2, GPR22, SLC52A3, TNFRSF25, ZC3H11D, DRC5, SLC1A7, GUCA1A, KCND1, VWA3B, CDH12, ESRRB, AQP8, ANKRD34B, CES5A, CSAD, RAB3B, SERPINB4, INSRR, ARHGAP36, HAP1, KLHDC7B, FDCSP, FOXI2, GPC2, FOXI1, TP73, CCDC116, SLC22A7, LINGO2, TENM2, AIRE, CEACAM19, SERPINB13, C20orf203, SPC24, SSX1, CHST6, SYNGR3, TINCR, BIRC5, SYT17, ARMH1, COL26A1, CLDN15, BUB1B, CCNB2, CCDC63, GNB3, SPRR2A, RIPPLY1, RUMY2, CD19, SLC10A1, VWA5B1, INHA, TDRD1, PIM2, ZIC2, GDNF, KLK15, C8G, SAMD11, SYT3, CLDN34, SYT14, S100A7, SLC25A29, ALLC, CDH19, NPC1L1, RBFOX1, GPR78, IL23A, FBXW10B, CYP4F2, FOXM1, DRP2, GARIN1B, HOXB3, SKA1, SLC13A5, TTPA, KCNC1, RAPGEFL1, ATG16L2, TRPV6, PTCHD1, GPR171, SAP25, COL2A1, SLC26A7, CCKAR, CTSV, SPMAP2, AMBP, AMER2, NOTUM, WNT7B, DCST1, ATG9B, ADH4, MUC17, HSD17B3, INSM1, CCL17, KCTD19, POLE2, MS4A10, TF, PRH2, PPIAP59, LPA, SCN2A, UBA7, SULT2B1, UMODL1, CNMD, IGLL1, SCN2B, H2AC7, CDC25B, KRT5, OR11H7, TEDC2, HMGA2, SNTG2, MSC, CHAT, MST1, NPIPB13, POU3F4, ORM1, RAMP1, AURKB, VMP1, MEIOB, DHRS2, TRIM72, BLACAT1, NRK, SEC14L3, GABRA3, C2orf66, RTL1, TEDDM1, TERT, PRSS57, ST8SIA5, H2BC11, PCP4, CDC20, GOLGA6L2, CPNE7, POU2AF1, TFF2, ITPKA, POLR2F, C16orf96, EREG, B4GALNT1, TFAP2A, TSPEAR, LEFTY1, ALB, IFI44, MOV10, KRTDAP, TCN1, FGL1, BDKRB1, FGF14, STX1A, TUBA3E, IGFBP2, CTRC, TEDC1, C21orf58, ABCA4, TPH1, SLAMF9, SLC38A3, C4BPA, MUC19, RGSL1, SLC4A5, HES7, APOA5, SLC52A1, TAF1C, ANXA8, DISP3, GFPT2, LUZP2, ADAD2, DNAH17, PGC, NUP85, ASCL1, PRELID3A, PRKCG, FBXO43, MKRN3, ST8SIA3, CRYBB2, EEF1A2, REELD1, SLC5A11, KIAA2012, ADA, PNPLA7, INPP5J, NUP210L, ANKRD24, MAT1A, SYT8, MYBPHL, TBX1, FOXN4, DPEP1, EN2, DCST2, NCMAP, CLDND2, PPP2R2C, CEACAM5, TAT, CHODL, RUMY4, SEC14L2, ADAMTS8, SCNN1D, AQP2, SIM2, TRIM31, PTPRH, HPD, CASKIN1, ANXA10, ATP2C2, COL9A2, SCNN1G, PLXNB3, KIFC1, SPACA6, ARSI, PRR22, SFTPA1, CHIA, RET, ONECUT3, EME2, FBN3, OR10AD1, MS4A8, SERPINA4, SAXO4, RNF17, COLGALT2, C2CD4B, PLTP, KLK14, NPTX1, MSLN, IQCN, COX8C, SP8, CBS, C4orf54, SPACA1, UPK3A, C10orf90, HCAR3, ADAM8, REG3G, NLRP1, FXYD4, HOXB13, ESRP1, ARHGDIG, GPS2, ATP12A, CAMK2A, DDX4, STPG3, IGDCC3, DPPA3, CENPA, SLC2A14, ADH1C, APOC3, SALL3, TMEM236, GRM6, C8B, C19orf18, CDK11A, VSTM2L, RGS2, DNA2, VSIG2, KLK10, TMPRSS11D, KCNK12, CHRNA2, SNCB, SERPINB5, UROC1, NTN5, GPR83, ACTL6B, CTLA4, CGB7, MT1E, ACTN3, PSCA, SLC12A5, TRPV3, SERPINB3, TERB1, KIF23, RRM2, KIF18B, CYP7A1, KMT5C, HSPB3, TRARG1, RECQL4, CCDC91, SERPINA5, KRT79, TCP10L, CDC20B, LGI3, MMP12, PON3, SULT1E1, PKMYT1, SPRN, HSD17B13, AMH, EPOR, CAPN11, NCCRP1, TOGARAM2, ITIH2, BMP5, CDCA5, ZGLP1, TAS2R19, ABCB11, XKR7, NSG2, INSL3, SYCP2L, VTN, HS6ST3, OTX1, MTTP, VGF, IGLON5, H2BC17, AVIL, APOH, AKR1B10, AHSG, LEAP2, VSTM1, PLA2G6, TGM7, ATP2B3, S100A2, ATP6V0D2, EPHA8, SLC16A8, NYAP1, SLITRK1, DPYSL5, DMRT2, CEL, ASIC4, L1CAM, STAC2, GP2, NPIPB6, SPACDR, MLXIPL, PROM2, CGA, LHX1, HCAR2, SLC2A12, H2BC18, KRT14, GRIA2, TNNT1, IGSF11, LMBR1L, SLC22A10, C8A, NRG4, ZNF75A, PDIA2, CTNNA2, NEB, SOAT2, DSG3, TMEM63C, HROB, GTF2H4, ALDH3B2, ARL4AP5, ZNF114, SERPINC1, STIMATE-MUSTN1, ASGR1, TUBA3C, IL6, TBC1D3E, SPOCD1, MSANTD2, TBR1, ATP6V0A4, LHX9, TUBB8, AGER, GDF5, TNNI2, EPHA5, CEP55, FGFBP1, SPTBN2, NLRP9, PROX1, TMEM86B, PKD1L2, CADM2, SMIM5, KRT23, CCDC62, TUBA3D, FGF23, TTLL13, GAL3ST3, CLCNKA, CERS1, ERAS, KRT6C, TAGLN3, FGF8, CSMD1, ASB15, CLNK, DOCK3, MAST1, KRT16, AADAC, KRTAP5-7, MYO3B, RDM1, MT2A, ARRDC5, GPR173, RAD52, BCAS1, CDH3, MELTF, MYH7B, CYP2B6, SFN, KLK6, ALX1, PDE4C, ELANE, SLC6A15, SLC25A37, ADAM20, OLFM4, NRSN1, BSND, DLGAP5, EME1, SDR9C7, KRT7, PLA2G2D, IRF9, IDO2, MOGAT2, MPO, SACK1E, MFSD6L, CIMAP1B, SYNPO2L, NAT2, COL7A1, CDH15, LY6G6C, PLPP4, UBE2C, TFAP2B, BGLAP, SBSN, COL4A6, STK31, BPIFB1, KAT2A, LCN2, CHCT1, SERPIND1, CABP5, KIF4A, DCD, TFAP2E, KRTAP5-9, SLC18A3, UMOD, RHCE, MATN1, FOXA3, BLM, SLC22A31, KLHL14, SPDEF, PLK5, BMP7, KRTAP5-8, OR4C6, PIK3C2G, ATAD3B, H3C12, KNG1, KIF5A, ASB4, KLC1, CCNA1, CCNF, ERVV-2, NECTIN4, PIP, RUFY4, EFCAB13, AKR1B15, FAM151A, CCNL2, CPSF7, SMOC1, SLC1A6, DERL3, SLC6A2, CHTF18, VAT1L, F2, CACNB1, LMX1B, MOK, SH2D6, SCX, TMEFF2, SACK1A, CYP1A2, PRDM14, CNKSR2, SPTBN5, ATP8B3, MAGEC2, CEACAM4, CASP14, NFKBIZ, LRRC71, UCN2, EHF, ATP2A1, ZPLD1, ZNF251, SPSB4, KIF22, GRHL2, APOA2, HTR3A, PON1, BRDT, ADAM2, SEPTIN12, NTN1, CXCL13, DDX11, GCKR, CDC50B, PSG5, CYP2W1, GCNA, TCEAL5, FKBP6, SLC22A8, CHD5, TMEM145, GREB1, LGALS14, CRLF2, SYCE1L, TAC3, NAT16, ADGRG2, PRPF3, PLK4, CRYGS

Column: 41598_2025_86644_MOESM13_ESM.xlsx-Interactions-Prognosis
Genes (69): CWH43, TM7SF2, PRDM16, ARHGEF38, STARD10, SMIM10L2B, RALGPS1, FREM1, ZNF98, NSUN7, PRRG2, PTGES2, COL4A3, MCOLN3, ZDHHC3, PIP5K1B, GPD1L, PRR15L, ATP5F1B, GLS2, OVOL1, RAB3A, UQCRC1, PRKAG2, BLNK, FXYD2, MROH8, GCOM1, NEDD4L, PXK, KDF1, HSD11B2, GPHN, AKAP19, NDUFV1, MPPED2, SH3GL2, DHRS7, RPP25L, ALAS1, ICA1, CNTNAP2, RNF212B, ZDHHC23, NIPAL1, RAB40B, C3orf18, PLLP, CCDC196, SACK1F, ZNF165, DLG2, TMEM116, MAL, ARHGAP8, MUC20, LLGL2, SHROOM3, HIGD1A, LDHD, ANGPTL1, UBE2QL1, TBC1D1, MPP7, SAMD12, KIT, OGDHL, ADCY1, BSPRY
